Paper: PMC10325976
Source: Rummagene, which extracts columns of genes from supplementary tables. Genes are given as human symbols even where the study used another organism, and not in the table's order.

Column: 41431_2023_1320_MOESM2_ESM.pdf-0-Gene_ID
Caption: (http://wannovar.wglab.org/). Further variant filtering was performed using R (https://www.r-project.org/). A (candidate) gene filter (Table **S1**)  Table S1
Genes (84): ABCC6, ACTA2, ADAMTS13, AFF4, ANK1, ANO1, APOA1, BRCC3, C1QB, CARD14, CBL, CCER2, CD46, CD59, CHD4, CLN6, CMC4, CNOT3, CTAGE1, DIAPH1, DNAH11, DNAH5, DOCK8, ELN, EPB42, F5, F8, FADS1, FADS2, FANCC, FUNDC2, GLA, GNPTAB, GUCY1A1, HBB, HDAC9, HORMAD2, IGF1R, IL12RB2, JAG1, JAZF1, KRIT1, LRP1, MAGEA8, MAMLD1, MLLT6, MTCP1, MTFMT, MTHFR, MYH11, MYH9, NAPSA, NF1, NF2, NOTCH2, NR3C1, PALD1, PCNT, PDIA4, PHACTR1, PKLR, PLOD1, PTPN11, RNF213, RPTN, RPTOR, SAMHD1, SAXO5, SBF2, SETD5, SGCE, SHOC2, SLC4A1, SLC7A7, SMARCAL1, SPRED1, SPTA1, SPTB, SPTLC3, STAT3, TCN2, TSC22D2, ZNF783, ZXDC
